Source: Rummagene, which extracts columns of genes from supplementary tables. Genes are given as human symbols even where the study used another organism, and not in the table's order.

Genes (231): AAK1, ABL1, ABL2, ACVR1, ACVR1B, AKT1, AKT2, AKT3, ALK, AURKB, AURKC, AXL, BLK, BMPR2, BMX, BRAF, BRSK1, BRSK2, BTK, CAMKK2, CDC42BPG, CHEK1, CHEK2, CIT, CLK1, CLK2, CLK3, CLK4, CSF1R, CSK, DAPK1, DCLK1, DCLK2, DDR1, DDR2, DYRK1A, DYRK1B, DYRK2, DYRK3, DYRK4, EGFR, EIF2AK2, EIF2AK3, EPHA1, EPHA2, EPHA3, EPHA4, EPHA5, EPHA6, EPHA7, EPHA8, EPHB1, EPHB2, EPHB3, EPHB4, ERBB2, ERBB4, ERN1, FER, FES, FGFR1, FGFR2, FGFR3, FGFR4, FGR, FLT1, FLT3, FLT4, FRK, GAK, GRK2, GRK3, GRK4, GRK6, HASPIN, HCK, HIPK1, HIPK2, HIPK3, HIPK4, IGF1R, INSR, INSRR, IRAK1, IRAK4, ITK, JAK1, JAK2, JAK3, KDR, KIT, LATS1, LATS2, LCK, LIMK1, MAP2K1, MAP2K2, MAP2K3, MAP2K5, MAP2K7, MAP3K1, MAP3K10, MAP3K11, MAP3K19, MAP3K2, MAP3K20, MAP3K3, MAP3K4, MAP3K5, MAP3K9, MAP4K1, MAP4K2, MAP4K4, MAPK10, MAPK8, MAPK9, MAPKAPK2, MAPKAPK3, MAPKAPK5, MARK1, MARK2, MARK3, MARK4, MELK, MERTK, MET, MINK1, MKNK1, MKNK2, MST1, MST1R, MUSK, NEK1, NEK2, NEK3, NEK4, NEK9, NLK, NTRK2, NTRK3, OSR1, PAK1, PAK2, PAK3, PAK4, PAK5, PAK6, PASK, PBK, PHKG1, PHKG2, PIK3CA, PIK3CB, PIK3CD, PIM1, PIM2, PIM3, PKD1, PKD2, PKN1, PKN2, PKN3, PLK1, PLK2, PLK3, PLK4, PRKCD, PRKCE, PRKCH, PRKCI, PRKCQ, PRKCZ, PRKX, PTK2, PTK2B, PTK6, RAF1, RET, RIPK2, ROCK1, ROCK2, ROS1, RPS6KA1, RPS6KA2, RPS6KA3, RPS6KA4, RPS6KA5, RPS6KA6, SGK1, SGK2, SGK3, SIK2, SIK3, SLK, SRC, SRM, STK10, STK24, STK25, STK26, STK3, STK33, STK38L, SYK, TAOK1, TAOK2, TAOK3, TBK1, TEC, TEK, TLK1, TLK2, TNIK, TNK1, TNK2, TSSK1B, TSSK3, TTBK1, TTBK2, TTK, TXK, TYK2, TYRO3, ULK1, ULK2, ULK3, WEE1, WNK1, WNK2, WNK3, ZAP70
Column: mmc1.docx-1-Kinase

Paper: PMC13729719
